Paper: PMC12559333
Gene lists read by software from the paper's tables and supplementary files (Rummagene). Names were converted to human gene symbols, whatever the organism studied; row order is not kept.

Column: 41419_2025_8067_MOESM1_ESM.docx-1-2000-2021_QIAGEN_All_rights_reserved
Genes (153): ESR2, DDIT3, RND3, HAVCR1, RUNX3, FLVCR1, PAF1, SENP7, AURKB, MAP3K12, IKBKB, RBL1, DSCAM, BMP4, QKI, DUSP5, BDNF, AGT, FOXO4, TERF2IP, ABCB1, NSUN3, THRB, EIF4E, TNFSF10, GLI3, MYCN, PML, MBTPS1, TLR7, IL10, NUPR1, PAX5, HOXB13, HOXA5, KLF2, KDM3B, CYP19A1, IFI16, PLCE1, FOXC2, SKP2, ERG, RICTOR, TWNK, NOSTRIN, SMYD3, NFU1, TICAM1, HSF1, IFNGR1, RELA, IFNL1, FOXO3, ATF4, SOX7, CD24, HFE, TBX2, NFATC4, FCGR2A, NFE2L2, NOD2, POLR2M, GPS2, MAX, MYBL2, CCR1, COPS5, CLOCK, ELF4, PACS1, LYL1, SPDEF, ID3, UBQLN2, RARB, CGAS, MITF, POR, ESR1, TGFBR2, SOD2, HSF2, FOXM1, GDF2, KMT2A, NBEAL2, PAK2, KCNK9, LRP5, DEF6, CKAP2L, CHD1, IFNA2, SLC27A2, RAF1, IL1RN, MAPK7, UCHL1, IFNG, CITED2, EIF2AK2, HSP90B1, ALKBH1, SIN3A, CAV1, NLRX1, CREB1, PLD1, IRF1, RABL6, RAE1, IRGM, LARP1, H2AZ1, TFEB, IRF5, MYC, LMO2, PCLAF, LCK, LDB1, ASAH1, KAT6A, JAK1, SMURF2, TAL1, MLXIPL, IL33, COMMD3-BMI1, FGF9, NEDD9, MKNK1, SMARCA2, NDRG1, ADORA2B, IFRD1, TREM2, GNA12, MARK2, NELFB, MNT, CASP3, GATA4, NCOA3, TRADD, IKZF2, ARRB2, ECSIT, CRY1, MTDH, STING1
